Gene lists read by software from the paper's tables and supplementary files (Rummagene). Names were converted to human gene symbols, whatever the organism studied; row order is not kept.

Genes (197): ADGRE5, ADGRG1, AHNAK, ANXA1, APOBEC3C, APOBEC3G, AREG, ARID5B, ARL4C, BATF, BIN2, BIRC3, BTG2, CARD16, CCL3L3, CCL4, CCL4L2, CCL5, CCR5, CCR7, CD160, CD4, CD52, CD63, CD69, CD7, CD84, CD8A, CD8B, CD96, CREM, CRTAM, CST7, CTLA4, CTSB, CTSC, CTSD, CTSW, CXCL13, CXCR6, CYCS, DGKA, DNAJA1, DNAJB1, DNPH1, DUSP1, DUSP16, DUSP4, EEF1A1, EFHD2, EMP3, ENO1, FCGR3A, FCMR, FGFBP2, FKBP5, FLNA, FOS, FOSB, FOXP3, GBP2, GBP5, GIMAP7, GNLY, GPR171, GPR183, GPX1, GZMA, GZMB, GZMH, HLA-DPA1, HLA-DPB1, HLA-DRB1, HOPX, HSP90AA1, HSP90AB1, HSPA1A, HSPA1B, HSPA5, HSPA8, HSPB1, HSPD1, HSPE1, HSPH1, ICOS, ID2, IER2, IER5, IFITM2, IFNG, IL2RA, IL2RB, IL32, IL6ST, IL7R, IQGAP2, ISG15, ITGA1, ITGAE, ITGB1, ITGB2, ITK, ITM2A, ITM2C, JAML, JUN, JUNB, JUND, KIR2DL4, KLF2, KLRC2, KLRD1, KLRG1, LAG3, LDHB, LDLRAD4, LGALS1, LIMS1, LITAF, LTB, MAF, MAPK1, MYO1F, NFKBIA, NFKBIZ, NIBAN1, NKG7, NR3C1, NR4A2, PABPC1, PBXIP1, PDCD1, PHACTR2, PIK3IP1, PIK3R1, PIM2, PKM, PLEK, PMAIP1, PPP1R15A, PRF1, PRKCB, PTGER4, PTMS, PTPN22, RAP1B, RGS1, RGS2, RHOB, RIPOR2, RPL13, RPL18, RPL34, RPL4, RPL5, RPS27, RPS28, RPS3, RPS3A, RPS4X, RPS5, RPS8, RUNX3, S100A10, S100A4, S1PR5, SAMHD1, SARAF, SAT1, SCML4, SH2D2A, SLAMF1, SPOCK2, SRSF7, SYNE1, SYNGR2, SYTL2, TBC1D4, TCF7, TGFB1, TIGIT, TMEM123, TMIGD2, TNFAIP3, TNFRSF18, TNFRSF1B, TNFRSF4, TNIP1, TOB1, TSC22D3, TSPYL2, TUBA1A, TXNIP, VSIR, ZFAND5, ZFP36, ZNF683
Column: 12885_2025_13957_MOESM3_ESM.xlsx-Sheet1-Supplementary_Table_3_List_of_signature_genes_of_each_T_cell_cluster

Genes (204): ADAR, ADD3, ADGRG1, AKAP5, ANXA1, AOAH, APOL6, AREG, ARL4C, ATM, BHLHE40, BIN2, BST2, BTG2, CACYBP, CCL3L3, CCL4L2, CCND2, CD160, CD164, CD247, CD44, CD63, CD69, CD7, CD82, CD96, CITED2, CLDND1, CST7, CTLA4, CTSW, CXCL13, CYCS, DDX60, DNAJA1, DNAJB1, DRAP1, DUSP1, DUSP2, DUSP4, EFHD2, EIF2AK2, EMP3, ENTPD1, EOMES, EPSTI1, FCGR3A, FCRL6, FGFBP2, FLNA, FOS, FOSB, GBP1, GBP4, GBP5, GIMAP4, GIMAP7, GLUL, GNLY, GPR171, GZMB, GZMH, HAVCR2, HELZ2, HERC5, HLA-DRA, HLA-DRB1, HOPX, HSP90AA1, HSP90AB1, HSPA1A, HSPA1B, HSPA6, HSPA8, HSPB1, HSPD1, HSPE1, HSPH1, IER2, IER5, IFI16, IFI35, IFI44, IFI44L, IFI6, IFIT1, IFIT3, IFNG, IL7R, IQGAP2, IRF7, ISG15, ISG20, ITGA1, ITGB1, ITM2C, JUN, JUND, KIR2DL3, KIR2DL4, KIR2DS4, KLF2, KLF6, KLRB1, KLRC1, KLRC2, KLRD1, KLRG1, LAG3, LDHA, LDLRAD4, LGALS1, LGALS3, LITAF, LY6E, LYST, MAPK1, MT2A, MX1, MX2, MYO7A, N4BP1, NFKBIA, NFKBIZ, NKG7, NR4A2, NT5C3A, NUB1, OAS1, OAS2, OAS3, OASL, PABPC1, PAG1, PARP10, PARP14, PARP9, PDCD1, PHF11, PHLDA1, PIK3R1, PKM, PLEK, PMAIP1, PPM1K, PPP1R15A, PRF1, PSMB9, PTMS, PTPN22, RBPJ, RGS1, RGS2, RHOB, RIPOR2, RNF213, RPS25, RPS4Y1, RPS8, RSAD2, RUNX3, SAMD9, SAMD9L, SCML4, SH2D1A, SHFL, SHISA5, SIRPG, SLA, SLFN5, SP100, SP110, SP140, SPOCK2, SRSF7, STAT1, STAT2, SYNE1, TANK, TAP2, TGFB1, TGFBR3, TIGIT, TMEM123, TMIGD2, TNFAIP3, TNFRSF1B, TNFSF10, TOB1, TOX, TRAF5, TRIM22, TSC22D3, TSPYL2, TUBA1A, TXK, XCL1, XCL2, YBX1, ZFAND5, ZFP36, ZNF683, ZNFX1
Column: 12885_2025_13957_MOESM4_ESM.xlsx-Sheet1-Supplementary_Table_5_List_of_signature_genes_of_each_CD8_T_cell_cluster

Genes (288): ACP5, ACSL4, ADAR, ADD3, ADGRE5, ALOX5AP, ANXA1, AP3D1, APLP2, APOBEC3C, APOBEC3G, APOL6, AQP3, ATM, BATF, BCL2L1, BHLHE40, BIRC3, BST2, BTG2, CAPG, CARD16, CCL20, CCL4, CCL5, CCND2, CCR5, CCR7, CD164, CD69, CD7, CD74, CD82, CD84, CD8A, CD96, CDK5R1, CDK6, COL5A3, CORO1B, CREM, CST7, CTLA4, CTSC, CTSD, CXCL13, CXCR3, CXCR6, DDX60, DDX60L, DGKA, DNAJB1, DNPH1, DRAP1, DUSP1, DUSP16, DUSP4, DYNLT1, EEF1B2, EFHD2, EIF2AK2, ENO1, ENTPD1, EPSTI1, F5, FBLN7, FKBP5, FOS, FOSB, FOSL2, FOXP3, FURIN, FYB1, GADD45A, GBP1, GBP2, GBP4, GBP5, GIMAP4, GIMAP7, GLRX, GPR155, GPR65, GPX1, GRSF1, GZMA, GZMB, H1-10, H2AZ1, HDAC7, HELZ2, HERC5, HLA-DRB1, HSH2D, HSPA1A, HSPA1B, ICA1, ICOS, ID2, IER5, IFI16, IFI35, IFI44, IFI44L, IFI6, IFIH1, IFIT1, IFIT3, IKZF2, IKZF3, IL1R1, IL1R2, IL21R, IL2RA, IL2RB, IL2RG, IL32, IL6R, IL6ST, IL7R, IRF7, ISG15, ISG20, ITGAE, ITM2A, JAML, JUN, JUND, KIAA0319L, KLF2, KLF6, KLRB1, KPNB1, LAG3, LAIR2, LAMP3, LAPTM4B, LAYN, LDHA, LGALS1, LGALS9, LIMS1, LY6E, MAF, MGAT4A, MT2A, MX1, MX2, MYL6, MYO1G, MYO7A, N4BP1, NAMPT, NFATC2, NFKB2, NFKBIA, NIBAN1, NKG7, NMI, NR3C1, NT5C3A, NUB1, OAS1, OAS2, OAS3, OASL, OSTF1, OTUD5, PABPC1, PAG1, PARK7, PARP10, PARP12, PARP14, PARP8, PARP9, PASK, PBXIP1, PDCD1, PDE4D, PGGHG, PHF11, PHLDA1, PIM2, PIM3, PKM, PLSCR1, PMAIP1, POU2F2, PPM1K, PPP1CC, PPP1R15A, PPP2R5C, PRF1, PSMB9, PTGER4, PTPN13, PTPRC, RAB27A, RBMS1, RBPJ, RFTN1, RGS2, RIGI, RNF213, RORA, RPL11, RPL13, RPL19, RPL31, RPL32, RPL34, RPL37, RPL39, RPL4, RPL5, RPLP2, RPS12, RPS13, RPS14, RPS18, RPS21, RPS23, RPS3, RPS3A, RPS4X, RPS5, RPS6, RPS8, RPS9, RSAD2, RTKN2, RUNX3, S100A4, S100A6, SAMD9, SAMD9L, SAMHD1, SAT1, SELL, SERPINB9, SERTAD2, SESN1, SH2D1A, SH2D2A, SHFL, SLAMF1, SLC4A10, SLC7A5, SMARCA2, SNX9, SOD1, SOX4, SP100, SP110, SRGN, ST8SIA1, STAT1, STAT2, STING1, SYNGR2, TBC1D4, TCF7, TFRC, TGFB1, TIGIT, TNFAIP3, TNFRSF18, TNFRSF1B, TNFRSF4, TNFRSF9, TNFSF10, TNFSF13B, TNIP1, TOP1, TOX, TOX2, TRAF1, TRIM22, TUBB, TXN, TXNIP, VDR, YWHAQ, ZBP1, ZFP36, ZFP36L2, ZNFX1
Column: 12885_2025_13957_MOESM6_ESM.xlsx-Sheet1-Supplementary_Table_4_List_of_signature_genes_of_each_CD4_T_cell_cluster

Genes (1859): AAK1, ABCA2, ABCB1, ABHD14B, ABHD17A, ABI1, ABI3, ABLIM1, ABRACL, ACADVL, ACAP1, ACAP2, ACIN1, ACP5, ACSL5, ACTB, ACTG1, ACTN4, ACTR2, ACTR3, ADAM28, ADAM8, ADAR, ADD1, ADD3, ADGRE5, ADGRG1, ADRB1, AFTPH, AGO2, AHCYL1, AHNAK, AHSA1, AIP, AKAP13, AKAP5, AKAP9, AKIRIN1, AKNA, AKT1, ALDOA, ALKBH5, ALOX5AP, AMD1, AMZ2, ANAPC11, ANAPC16, ANAPC5, ANKRD10, ANKRD11, ANKRD12, ANKRD13D, ANKRD28, ANKRD44, ANP32A, ANP32B, ANP32E, ANXA1, ANXA11, ANXA2, ANXA5, ANXA6, AOAH, AP2B1, AP2M1, AP3D1, APBB1IP, APH1A, APMAP, APOBEC3C, APOBEC3G, APOBR, APOL6, APRT, ARAP2, AREG, ARF1, ARF6, ARGLU1, ARHGAP15, ARHGAP18, ARHGAP25, ARHGAP30, ARHGAP4, ARHGAP45, ARHGAP9, ARHGDIB, ARHGEF1, ARHGEF3, ARHGEF6, ARID1A, ARID4A, ARID4B, ARID5A, ARL4C, ARL6IP1, ARL6IP5, ARLN, ARPC2, ARPC3, ARPC4, ARPC5, ARPC5L, ARPP19, ARRB2, ARRDC3, ASB2, ASH1L, ASXL2, ATF3, ATF4, ATF6, ATF7IP, ATG12, ATM, ATP1A1, ATP1B3, ATP2A3, ATP2B4, ATP5F1A, ATP5F1B, ATP5F1C, ATP5F1D, ATP5F1E, ATP5IF1, ATP5MC2, ATP5MC3, ATP5ME, ATP5MF, ATP5MG, ATP5MJ, ATP5PB, ATP5PD, ATP5PO, ATP6AP2, ATP6V0E1, ATP6V1E1, ATP6V1G1, ATP8A1, ATRX, ATXN1, ATXN7, AUP1, AUTS2, B2M, B4GALT1, BABAM2, BAG6, BANF1, BATF, BAX, BAZ1A, BAZ1B, BAZ2A, BAZ2B, BBLN, BBX, BCAP31, BCAS2, BCAS4, BCL11B, BCL2, BCL2L11, BCLAF1, BDP1, BHLHE40, BIN1, BIN2, BIRC2, BIRC3, BIRC6, BLOC1S1, BLOC1S6, BLTP1, BOD1L1, BPTF, BRD10, BRD2, BRD4, BRK1, BRWD1, BSG, BST2, BTF3, BTG1, BTG2, BTN3A1, BTN3A2, BUB3, BZW1, C11orf58, C12orf57, C12orf75, C19orf53, C6orf62, C9orf78, CAB39, CABIN1, CACYBP, CALCOCO2, CALM1, CALM2, CAMK4, CANX, CAPG, CAPN1, CAPN2, CAPNS1, CAPZA1, CAPZB, CARD11, CARD16, CARD8, CASP1, CASP4, CASP8, CAST, CBL, CBLB, CBX3, CCAR1, CCDC186, CCDC50, CCDC69, CCDC88B, CCDC88C, CCL3L3, CCL4, CCL4L2, CCL5, CCND2, CCND3, CCNG1, CCNH, CCNI, CCNL1, CCNL2, CCR5, CCR9, CCSER2, CCT2, CCT3, CCT6A, CCT7, CCT8, CD101, CD164, CD2, CD226, CD244, CD247, CD2BP2, CD37, CD3D, CD3E, CD3G, CD44, CD46, CD47, CD48, CD5, CD52, CD53, CD55, CD6, CD63, CD69, CD7, CD74, CD81, CD82, CD84, CD8A, CD8B, CD96, CD99, CDC37, CDC40, CDC42, CDC42EP3, CDC42SE2, CDC50A, CDC5L, CDIP1, CDK13, CDK2AP2, CDK6, CDKN1B, CDV3, CEBPB, CELF1, CELF2, CEP350, CEP57, CEP85L, CERKL, CERT1, CFL1, CFLAR, CGGBP1, CHCHD10, CHCHD2, CHD1, CHD2, CHD3, CHD4, CHD6, CHD8, CHMP2A, CHST11, CHST12, CHTOP, CHURC1, CIAO1, CIAO2B, CIB1, CIRBP, CIRSR, CITED2, CIZ1, CLDND1, CLEC2B, CLEC2D, CLIC1, CLIC3, CLIP1, CLK1, CLPP, CLSTN3, CLTC, CMIP, CMPK1, CMTM3, CMTM6, CNBP, CNDP2, CNOT2, CNOT6L, CNOT7, CNTRL, COA1, COMMD6, COMMD7, COPA, COPB1, COPE, COPS6, COPS9, COPZ1, CORO1A, COTL1, COX4I1, COX5A, COX5B, COX6A1, COX6B1, COX6C, COX7A2, COX7A2L, COX7B, COX7C, COX8A, COXFA4, CPD, CPNE1, CREBBP, CREBRF, CREBZF, CREM, CRTAM, CRYBG1, CSDE1, CSF1, CSK, CSNK1A1, CSNK1D, CSNK1G2, CSNK2B, CSRNP1, CST7, CSTB, CTBP1, CTCF, CTDSP1, CTLA4, CTNNB1, CTSB, CTSC, CTSD, CTSS, CTSW, CUTA, CWC15, CXCL13, CXCR3, CXCR4, CXCR6, CXXC5, CXorf38, CYBA, CYBC1, CYCS, CYFIP2, CYLD, CYRIB, CYTH1, CYTH4, CYTIP, DAD1, DAP3, DAPK2, DARS1, DAXX, DAZAP1, DAZAP2, DBI, DBNL, DCAF5, DCAF7, DCK, DCXR, DDX17, DDX18, DDX21, DDX23, DDX24, DDX27, DDX3X, DDX46, DDX5, DDX6, DEDD2, DEF6, DEK, DENND1B, DENND1C, DENND2D, DENR, DGKA, DGKD, DGKZ, DHRS7, DHX36, DHX9, DIAPH1, DIP2A, DNAJA1, DNAJB1, DNAJB14, DNAJB4, DNAJC21, DNAJC8, DNM2, DNMT1, DNTTIP2, DOCK10, DOCK2, DOCK8, DOK2, DPP7, DPP9, DR1, DRAP1, DSTN, DUS1L, DUSP1, DUSP16, DUSP2, DUSP4, DUSP5, DUT, DYNC1H1, DYNLL1, DYNLL2, DYNLRB1, DYNLT1, DZIP3, ECH1, ECI2, EDF1, EEF1A1, EEF1B2, EEF2, EEIG1, EFCAB14, EFHD2, EHD1, EID1, EIF1, EIF1AX, EIF2A, EIF2AK1, EIF2AK2, EIF2S2, EIF2S3, EIF3A, EIF3B, EIF3D, EIF3E, EIF3F, EIF3G, EIF3H, EIF3I, EIF3J, EIF3K, EIF4A2, EIF4B, EIF4EBP2, EIF4G1, EIF4G2, EIF4H, EIF5, EIF5A, EIF5B, ELF1, ELOB, ELOVL5, EMB, EMD, EML4, EMP3, ENO1, ENSA, ENTPD1, EOMES, EP300, EPC1, EPRS1, EPS15, EPSTI1, ERAP2, ERBIN, ERGIC3, ERICH1, ERP29, ESYT1, ESYT2, ETNK1, ETS1, EVI2A, EVI2B, EVL, EWSR1, EXOSC6, EZR, F2R, FAM107B, FAM111A, FAM120A, FAM177A1, FAM3C, FAM50A, FAM53B, FAM89B, FAU, FBL, FBRS, FBXO7, FBXO9, FBXW5, FBXW7, FCER1G, FCMR, FERMT3, FGD3, FGFR1OP2, FKBP1A, FKBP5, FKBP8, FLI1, FLII, FLNA, FLOT2, FMNL1, FNBP1, FNBP4, FOS, FOSB, FOSL2, FOXN3, FOXO1, FOXO3, FOXP1, FSD1, FTL, FUBP1, FUS, FXR1, FXYD5, FYB1, FYN, FYRD1, FYTTD1, G3BP1, G3BP2, GABARAPL1, GABPB1, GADD45B, GAK, GALM, GALNT1, GALNT6, GANAB, GATA3, GATAD1, GBP1, GBP2, GBP3, GBP4, GBP5, GCC2, GDI1, GDI2, GFI1, GFOD1, GGA2, GGNBP2, GHITM, GIGYF1, GIMAP1, GIMAP2, GIMAP4, GIMAP6, GIMAP7, GLCCI1, GLG1, GLIPR1, GLIPR2, GLO1, GLS, GLUD1, GMFG, GMIP, GNAI2, GNAS, GNB1, GNB2, GNG2, GNG5, GNLY, GNPTAB, GOLGA4, GOLGA7, GOLGA8A, GOLGA8B, GOLGB1, GOLM2, GPATCH8, GPBP1, GPI, GPR155, GPR171, GPR18, GPR55, GPR65, GPR82, GPRIN3, GPSM3, GPX1, GPX4, GRAMD1A, GRAP2, GRB2, GRK2, GSDMD, GSPT1, GSTK1, GSTO1, GSTP1, GTF3A, GUK1, GYG1, GYPC, GZMA, GZMB, GZMH, GZMM, H1-10, H2AX, H2AZ1, H2AZ2, H3-3B, H4C3, HADHA, HAVCR2, HAX1, HCLS1, HCST, HDAC1, HDGF, HDLBP, HECA, HELZ, HERC1, HERPUD1, HERPUD2, HIF1A, HIGD2A, HINT1, HIPK1, HLA-A, HLA-B, HLA-C, HLA-DPA1, HLA-DPB1, HLA-DQA1, HLA-DRA, HLA-DRB1, HLA-E, HLA-F, HM13, HMCES, HMGA1, HMGB1, HMGB2, HMGN1, HMOX2, HNRNPA0, HNRNPA1, HNRNPA1L3, HNRNPA2B1, HNRNPA3, HNRNPC, HNRNPD, HNRNPDL, HNRNPF, HNRNPH1, HNRNPH3, HNRNPK, HNRNPL, HNRNPLL, HNRNPM, HNRNPR, HNRNPU, HNRNPUL1, HNRNPUL2, HOPX, HP1BP3, HSP90AA1, HSP90AB1, HSP90B1, HSPA1A, HSPA1B, HSPA5, HSPA6, HSPA8, HSPA9, HSPB1, HSPD1, HSPE1, HSPH1, HTATSF1, HUWE1, ID2, IDH2, IDI1, IDS, IER2, IER5, IFI16, IFI6, IFITM2, IFNG, IGF2R, IK, IKZF1, IKZF2, IKZF3, IL10RA, IL16, IL18RAP, IL2RB, IL2RG, IL32, IL6ST, IL7R, ILF3, ILRUN, INPP4A, INPP4B, INPP5D, IPCEF1, IQGAP1, IQGAP2, IRAK4, IRF1, IRF2, IRF2BP2, IRF3, ISCU, ISG15, ISG20, IST1, ITGA1, ITGA4, ITGAE, ITGAL, ITGB1, ITGB2, ITK, ITM2A, ITM2B, ITM2C, ITPKB, ITSN2, IVNS1ABP, IWS1, JAK1, JAK3, JAML, JMJD1C, JPT1, JTB, JUN, JUNB, JUND, KANSL1, KAT6A, KAT6B, KCNAB2, KCTD9, KDM2A, KDM5A, KHDRBS1, KHSRP, KIDINS220, KIF5B, KIR2DL4, KLF12, KLF13, KLF6, KLF9, KLRB1, KLRC1, KLRD1, KMT2A, KMT2C, KMT2E, KPNA4, KPNB1, KTN1, LAG3, LAMP1, LAMTOR4, LAPTM5, LARP1, LAT2, LBH, LBR, LCK, LCP1, LCP2, LDHA, LDHB, LDLRAD4, LEPROTL1, LGALS1, LGALS3, LIMD2, LIMS1, LITAF, LMAN1, LMAN2, LNPEP, LPIN1, LPIN2, LPXN, LRP10, LRRFIP1, LSM14A, LSM4, LSM7, LSM8, LSP1, LUC7L2, LUC7L3, LY6E, LY9, LYN, LYST, MACF1, MACROH2A1, MAF, MAF1, MAGED2, MALT1, MAN1A1, MAN1A2, MAP1LC3B, MAP2K2, MAP3K2, MAP4, MAP4K1, MAP7D1, MAPK1, MAPK1IP1L, MAPKAPK2, MAPRE1, MAPRE2, MARK2, MAT2B, MATK, MATR3, MBD2, MBNL1, MBP, MCL1, MDFIC, MDH1, MDH2, MDM4, MED13, METRNL, METTL9, MEX3C, MFSD6, MGAT1, MGAT4A, MGAT5, MIB1, MICAL1, MIDN, MIER1, MKNK2, MLLT6, MLXIP, MOB1A, MOB3A, MORF4L1, MORF4L2, MPHOSPH8, MPHOSPH9, MPRIP, MRFAP1, MRPL10, MRPS21, MSH3, MSI2, MSL1, MSN, MT2A, MTCH1, MTDH, MTF2, MTPN, MVP, MX1, MXD4, MYADM, MYBL1, MYCBP2, MYH9, MYL12A, MYL12B, MYL6, MYLIP, MYO1F, MYO1G, MYO7A, MYO9B, MZT2A, MZT2B, N4BP1, N4BP2L2, NAA50, NACA, NAP1L1, NAP1L4, NASP, NBEAL2, NBN, NBR1, NCKAP1L, NCOA1, NCOA4, NCOR1, NCOR2, NDUFA1, NDUFA11, NDUFA3, NDUFA6, NDUFB10, NDUFB11, NDUFB2, NDUFB4, NDUFB7, NDUFB8, NDUFS5, NDUFS6, NDUFS8, NDUFV1, NEDD8, NEDD9, NEMF, NFATC2, NFATC2IP, NFIL3, NFKBIA, NFKBIZ, NHERF1, NIBAN1, NIN, NIPBL, NKG7, NKTR, NLRC3, NLRC5, NLRP1, NMUR1, NOL8, NOLC1, NONO, NOP10, NOP53, NOP56, NOP58, NPM1, NR3C1, NR4A2, NRBP1, NRDC, NSA2, NSD3, NUB1, NUCB1, NUCB2, NUCKS1, NUCLEOLIN, NUDC, NUFIP2, NUGGC, NUP210, NUTF2, NXF1, OAS2, OASL, OAZ1, OCIAD1, OCIAD2, ODC1, ODF2L, OFD1, OGA, OGT, OPTN, ORMDL1, ORMDL3, OSBPL8, OST4, OSTF1, OTUB1, OXA1L, OXNAD1, P2RY10, P2RY11, PA2G4, PABPC1, PABPC3, PABPN1, PACS1, PAFAH1B1, PAG1, PAK2, PAPOLA, PARK7, PARP1, PARP10, PARP14, PARP8, PARP9, PARVG, PAXX, PBRM1, PBXIP1, PCBP2, PCED1A, PCF11, PCM1, PCMTD1, PCNP, PDAP1, PDCD1, PDCD4, PDCD6IP, PDE3B, PDE4B, PDE4D, PDE7A, PDIA3, PDS5A, PDZD8, PEBP1, PELO, PER1, PFDN5, PFN1, PGGHG, PGK1, PGPEP1, PHACTR2, PHB2, PHC3, PHF1, PHF11, PHF20, PHF20L1, PHF3, PHIP, PHLDA1, PHYKPL, PIAS1, PICALM, PIK3AP1, PIK3CD, PIK3IP1, PIK3R1, PIM1, PIM2, PIP4K2A, PITPNC1, PITPNM1, PJA2, PKM, PKN1, PLAAT3, PLAAT4, PLCB2, PLCG1, PLCG2, PLCL2, PLEC, PLEKHA2, PLEKHB2, PLEKHO1, PLIN2, PLP2, PMAIP1, PNISR, PNN, PNPLA2, PNRC1, PNRC2, POLR1D, POLR2A, POLR2E, POLR2G, POLR2L, POLR3GL, POM121C, POMP, PPCS, PPDPF, PPHLN1, PPIA, PPIG, PPM1B, PPM1G, PPM1K, PPM1M, PPP1CB, PPP1CC, PPP1R12A, PPP1R12C, PPP1R15A, PPP1R15B, PPP1R16B, PPP1R18, PPP1R2, PPP1R7, PPP2R1A, PPP2R5A, PPP2R5C, PPP2R5E, PPP3CA, PPP4R3A, PPP4R3B, PRDM1, PRDM2, PRDX5, PRDX6, PREX1, PRF1, PRKACB, PRKAR1A, PRKCB, PRKCH, PRKCSH, PRKD2, PRKDC, PRKX, PRMT2, PRNP, PRP4K, PRPF38B, PRPF40A, PRPF6, PRPF8, PRR13, PRRC2A, PRRC2C, PSAP, PSD4, PSIP1, PSMA1, PSMA3, PSMA4, PSMA5, PSMA7, PSMB1, PSMB2, PSMB3, PSMB4, PSMB6, PSMB8, PSMB9, PSMC5, PSMD13, PSMD2, PSMD8, PSME1, PSME2, PSMF1, PSTPIP1, PTBP1, PTBP3, PTCD3, PTDSS1, PTEN, PTGER2, PTGER4, PTGES3, PTK2B, PTMA, PTMS, PTP4A1, PTP4A2, PTPN1, PTPN12, PTPN18, PTPN2, PTPN22, PTPN4, PTPN6, PTPN7, PTPRA, PTPRC, PUF60, PUM1, PUM2, PURA, PYHIN1, R3HDM4, RAB10, RAB11B, RAB14, RAB27A, RAB29, RAB2A, RAB3GAP1, RAB5C, RAB7A, RAB8B, RABAC1, RABGAP1L, RABGGTB, RAC1, RAC2, RACK1, RAD21, RAD23B, RALBP1, RALGDS, RALY, RAN, RANBP2, RAP1A, RAP1B, RAPGEF1, RASA2, RASAL3, RASGRP1, RASSF1, RASSF5, RB1CC1, RBBP6, RBBP7, RBCK1, RBL2, RBM12, RBM17, RBM22, RBM25, RBM26, RBM3, RBM33, RBM39, RBM5, RBM6, RBM8A, RBMS1, RBMX, RBPJ, RBX1, RCSD1, REEP5, RESF1, REST, REX1BD, RFC1, RGS1, RGS10, RGS2, RHOA, RHOB, RHOC, RHOG, RHOH, RICTOR, RIF1, RIN3, RINL, RIOK3, RNASET2, RNF10, RNF115, RNF125, RNF139, RNF149, RNF167, RNF187, RNF19A, RNF213, RNF216, RNF44, RNPEPL1, RNPS1, RO60, ROCK1, ROMO1, RORA, RPL10, RPL10A, RPL11, RPL12, RPL13, RPL13A, RPL14, RPL15, RPL18, RPL18A, RPL19, RPL22, RPL23, RPL24, RPL26, RPL27, RPL27A, RPL28, RPL29, RPL3, RPL30, RPL31, RPL32, RPL34, RPL35, RPL35A, RPL36, RPL36AL, RPL37, RPL37A, RPL38, RPL39, RPL4, RPL41, RPL5, RPL6, RPL7A, RPL7L1, RPL8, RPL9, RPLP0, RPLP1, RPLP2, RPN2, RPS10, RPS11, RPS12, RPS13, RPS14, RPS15, RPS15A, RPS16, RPS17, RPS18, RPS19, RPS2, RPS20, RPS21, RPS23, RPS24, RPS25, RPS27, RPS27A, RPS27L, RPS28, RPS29, RPS3, RPS3A, RPS4X, RPS4Y1, RPS5, RPS6, RPS6KA1, RPS6KA3, RPS7, RPS8, RPS9, RPSA, RPSA2, RSBN1, RSBN1L, RSF1, RSL1D1, RSL24D1, RSRC2, RSRP1, RTF1, RTF2, RTN4, RUNX3, RWDD1, S100A10, S100A11, S100A4, S100A6, SAFB2, SAMD9, SAMD9L, SAMHD1, SAMSN1, SAP18, SARAF, SAT1, SBDS, SBF1, SCAF11, SCAMP2, SCAND1, SCML4, SCP2, SDCBP, SDF4, SEC11A, SEC31A, SEC61B, SEC62, SEC63, SEL1L3, SELENOF, SELENOK, SELENOT, SELENOW, SELPLG, SEM1, SEMA4D, SENP6, SERBP1, SERF2, SERINC1, SERINC3, SERP1, SERPINB1, SERTAD1, SERTAD2, SET, SETD2, SETD5, SETX, SF1, SF3A1, SF3B1, SF3B2, SF3B5, SFPQ, SFSWAP, SH2D1A, SH2D2A, SH3BGRL, SH3BGRL3, SH3BP1, SH3BP2, SH3GLB1, SH3KBP1, SHFL, SHISA5, SIGIRR, SIPA1, SIRPG, SIT1, SKAP1, SKAP2, SKIC3, SKP1, SLA, SLA2, SLAIN2, SLAMF6, SLAMF7, SLC16A7, SLC25A3, SLC25A36, SLC25A39, SLC25A5, SLC25A6, SLC2A3, SLC38A1, SLC38A2, SLC3A2, SLC44A2, SLC4A7, SLC75A1, SLC7A5, SLFN12L, SLFN5, SLK, SLTM, SLU7, SMAP2, SMARCA2, SMARCA4, SMARCA5, SMARCC1, SMARCE1, SMC3, SMC4, SMC5, SMCHD1, SMDT1, SMG1, SMIM3, SMURF2, SNRNP200, SNRNP70, SNRPB, SNRPB2, SNRPD2, SNRPD3, SNRPN, SNTB2, SNU13, SNW1, SNX17, SNX3, SNX6, SOCS1, SOD1, SON, SOS1, SP100, SP110, SP140, SPATA13, SPCS1, SPCS3, SPEN, SPN, SPOCK2, SPON2, SPRY1, SPRY2, SPTAN1, SREK1, SRGN, SRI, SRP14, SRP72, SRP9, SRPRA, SRRM1, SRRM2, SRRT, SRSF10, SRSF11, SRSF2, SRSF3, SRSF4, SRSF5, SRSF6, SRSF7, SRSF8, SSB, SSBP1, SSH1, SSH2, SSNA1, SSR1, SSR2, SSR3, SSR4, SSRP1, SSU72, ST13, ST3GAL1, STAG2, STAT1, STAT3, STAT4, STAT5A, STAT5B, STAT6, STIM1, STIM2, STING1, STIP1, STK10, STK17A, STK17B, STK4, STMP1, STOM, STT3B, STX16, SUB1, SUMO2, SUPT16H, SUPT5H, SURF4, SUZ12, SVIP, SYAP1, SYF2, SYNCRIP, SYNE1, SYNE2, SYNGR2, SYNRG, SYS1, SYTL1, SYTL2, SYTL3, SZRD1, TAB2, TACC1, TAF10, TAF15, TAF1D, TAF7, TAGAP, TAGLN2, TALDO1, TANK, TAOK1, TAOK3, TAP1, TAP2, TAPBP, TARDBP, TASOR, TAX1BP1, TBC1D10C, TBCB, TBL1XR1, TCERG1, TCF25, TCF7, TCIRG1, TCP1, TENT5C, TERF2IP, TES, TGFB1, TGFBR2, TGOLN2, THEMIS, THOC2, THRAP3, THUMPD1, TIA1, TIAL1, TIGIT, TIPARP, TLE5, TLK1, TLN1, TM9SF3, TMA7, TMBIM6, TMC6, TMC8, TMCO1, TMED10, TMED2, TMED4, TMED9, TMEM109, TMEM123, TMEM14B, TMEM14C, TMEM156, TMEM167A, TMEM219, TMEM230, TMEM248, TMEM258, TMEM259, TMEM43, TMEM50A, TMEM50B, TMEM59, TMF1, TMOD3, TMPO, TMSB10, TMSB4X, TMX4, TNFAIP3, TNFAIP8, TNFRSF14, TNFRSF1B, TNFSF14, TNIP1, TNIP3, TNRC6B, TNRC6C, TOB1, TOMM20, TOMM7, TOP1, TOP2B, TOX, TOX4, TPI1, TPM3, TPM4, TPP1, TPP2, TPR, TPT1, TRA2A, TRA2B, TRABD, TRAF5, TRAM1, TRAPPC1, TRAT1, TRIB2, TRIM14, TRIM22, TRIM28, TRIM33, TRIM56, TRIP11, TRIP12, TRIR, TRMT112, TSC22D3, TSC22D4, TSEN54, TSNAX, TSPAN14, TSPAN5, TSPO, TSPOAP1, TSPYL2, TSTD1, TTC1, TTC14, TTC3, TUBA1A, TUBA4A, TUBB, TUFM, TUG1, TUT4, TUT7, TWF2, TXNIP, VAMP2, VAMP8, VASP, VAV1, VCP, VDAC1, VEZF1, VHL, VIM, VMP1, VOPP1, VPS13C, VPS26A, VPS28, VPS4B, WAC, WAPL, WAS, WASF2, WASHC2C, WBP11, WBP2, WDR1, WDR26, WDR82, WDR83OS, WIPF1, WIPF2, WNK1, WSB1, WTAP, XCL2, XIAP, XPO1, XPO6, XRCC5, XRCC6, XRN1, XRN2, YARS1, YBX1, YME1L1, YPEL3, YPEL5, YTHDC1, YWHAB, YWHAE, YWHAQ, YWHAZ, YY1, ZAP70, ZBTB38, ZBTB4, ZBTB7A, ZC3H13, ZC3H15, ZC3HAV1, ZDHHC20, ZEB2, ZFAND5, ZFP36, ZFP36L1, ZFP36L2, ZFR, ZKSCAN1, ZMAT2, ZMIZ1, ZMYND11, ZNF106, ZNF207, ZNF24, ZNF292, ZNF609, ZNF638, ZNF644, ZNF652, ZNF655, ZNF683, ZNF791, ZNHIT1, ZRANB2, ZYX
Column: 12885_2025_13957_MOESM7_ESM.xlsx-Sheet1-Supplementary_Table_7_List_of_differentially_expressed_genes_of_CD8-C4-AREG_T_cell_cluster

Paper: PMC11954285 (part 1 of 2)
